Paper: PMC10675984
Source: Rummagene, which extracts columns of genes from supplementary tables. Genes are given as human symbols even where the study used another organism, and not in the table's order.

Column: medscimonit-29-e942215.nxml--Abbreviation
Genes (15): BHLHE40, BHLHE41, BMAL1, BMAL2, CLOCK, CRY1, CRY2, DBP, FBXL3, HLF, NPAS2, PER1, PER2, PER3, TEF
